Source: Rummagene, which extracts columns of genes from supplementary tables. Genes are given as human symbols even where the study used another organism, and not in the table's order.

Genes (15): CCL2, IL18, CCL7, IL10, IL6, IL13, CXCL10, CCL5, IL9, IL4, IL22, IL17A, IL27, IL2, IL5
Column: mmc1.docx-1-Unnamed_0

Paper: PMC11880734
